Paper: PMC9910083
Source: Rummagene, which extracts columns of genes from supplementary tables. Genes are given as human symbols even where the study used another organism, and not in the table's order.

Column: fonc-13-1067234.nxml--Type_of_COMMD_proteins
Caption: Almost all COMMD proteins are implicated in regulating cancer signaling ( **Table 1**)  The roles of COMMD proteins in different tumorsCOMMD1COMMD4COMMD8COMMD9COMMD2COMMD3COMMD7COMMD10COMMD5
Genes (9): COMMD10, COMMD5, COMMD7, COMMD2, COMMD9, COMMD4, COMMD1, COMMD8, COMMD3
